Paper: PMC13607975
Source: Rummagene, which extracts columns of genes from supplementary tables. Genes are given as human symbols even where the study used another organism, and not in the table's order.

Column: v1.xml-Table_1-Sample_IDs
Genes (10): WT1, ADCY3, ADCY4, ADCY2, POU6F2, ADCY1, REST, ADCY6, ADCY5, CADM1
